Paper: PMC12417566
Gene lists read by software from the paper's tables and supplementary files (Rummagene). Names were converted to human gene symbols, whatever the organism studied; row order is not kept.

Column: BRB3-15-e70742.nxml-TABLE_1-Gene; BRB3-15-e70742.nxml-TABLE_1-REFERENCE; BRB3-15-e70742-s001.xlsx-Coexpression_RNA_analysis-Table_6; BRB3-15-e70742-s001.xlsx-Coexpression_RNA_analysis-Unnamed_1
Genes (31): APOE, BDNF, CACNA1C, CCL2, COMT, CRHBP, CRP, CXCL8, DRD2, ESR1, FKBP5, GAD1, HTR1A, HTR2A, IFNG, IL1B, IL6, MAPT, NGF, NOS1, NOS1AP, NR3C1, NRG1, OXTR, SLC6A2, SLC6A3, SLC6A4, SNCA, TNF, TP53, TPH2
